Source: Rummagene, which extracts columns of genes from supplementary tables. Genes are given as human symbols even where the study used another organism, and not in the table's order.

Genes (30): APAF1, ATF2, BAG3, BAG4, BCL2, BCL2L1, BCL2L11, CASP10, CASP7, CASP8, FOS, HSPA1A, HSPA1L, HSPA2, HSPA5, HSPA6, LTB, MAP3K5, MAP4K2, MAP4K3, MAPK7, MAPK8, PIK3CB, PIK3CD, PRKCB, TMBIM6, TNFRSF10C, TNFRSF10D, TP53, XIAP
Column: main.nxml--Gene_symbol
Caption: revealed that genes related to apoptosis signalling were statistically significantly over-represented in this set (**Table 1**)  Genes that are significantly differentially expressed in RA SFM (vs. RA PBM) and are classified as related to ‘apoptosis signalling’ by Panther gene ontology database. Gene ontology and pathway analysis was performed on the 3033 differentially expressed genes between RA SFM and PBM using the Panther database (www.pantherdb.org). Using this tool a statistical overrepresentation test was performed and the resulting panther pathways categories after a Bonferroni analysis for multiple testing are shown in Fig. 2B. The genes in the category ‘apoptosis signalling’ are shown in this table, separated by those increased in SFM vs. PBM and those that are decreasedIncreased in SFM vs. PBMHSPA1ABCL2L1BAG3MAPK7HSPA6MAPK8HSPA2BCL2TNFRSF10DXIAPMAP4K3CASP7TMBIM6ATF2HSPA5PIK3CBDecreased in SFM vs. PBMHSPA1LLTBPRKCBMAP4K2FOSCASP10CASP8BCL2L11APAF1MAP3K5BAG4PIK3CDTP53TNFRSF10C

Paper: PMC5397583
